Paper: PMC3168680
Source: Rummagene, which extracts columns of genes from supplementary tables. Genes are given as human symbols even where the study used another organism, and not in the table's order.

Column: v1.xml-Table-Gene_Name
Genes (17): MAP2, CMYA5, AKAP8, ARFGEF2, TNNT2, AKAP1, AKAP10, AKAP7, AKAP5, AKAP6, SPHKAP, AKAP9, SYNM, AKAP12, AKAP13, EZR, AKAP11
